Source: Rummagene, which extracts columns of genes from supplementary tables. Genes are given as human symbols even where the study used another organism, and not in the table's order.

Genes (12): ADNP ALMS1 CREBBP GNAS LEPR MAGEL2 MC4R PHIP RAI1 SPG11 SRRM2 TRIP12
Column: 41366_2025_Article_1819.nxml-Table_1-Unnamed_6; 41366_2025_1819_MOESM1_ESM.pdf-7-Gene_Locus; 41366_2025_1819_MOESM1_ESM.pdf-9-Gene_Locus

Genes (21): APOE BRWD3 CREB3L3 EZH2 FBXO11 IFT74 KIDINS220 KSR2 LEPR LPL MC3R MECP2 NEXMIF NR0B2 PCSK1 PHF21A PHIP PLIN1 POMC SH2B1 SIM1
Column: 41366_2025_Article_1819.nxml-Table_2-Unnamed_6

Paper: PMC12283394
